Paper: PMC7519254 (part 2 of 4)
Gene lists read by software from the paper's tables and supplementary files (Rummagene). Names were converted to human gene symbols, whatever the organism studied; row order is not kept.

Column: pnas.2002806117.sd04.xlsx-Signatures_in_3C_D_and_5E_F-Unnamed_157
Genes (7): BTG2 DEFB114 IL27 INPP4B RCC1 SLX1A TXNDC17

Column: pnas.2002806117.sd04.xlsx-Signatures_in_3C_D_and_5E_F-Unnamed_158
Genes (9): ACTN4 ALOX15 IL2RA ITM2A MTOR PIM2 PSMA2 RAD51 TNFRSF25

Column: pnas.2002806117.sd04.xlsx-Signatures_in_3C_D_and_5E_F-Unnamed_159
Genes (9): ABL1 DNAJB11 FOXP1 GOLIM4 IL27 SRFBP1 STMP1 TENT4A TIGIT

Column: pnas.2002806117.sd04.xlsx-Signatures_in_3C_D_and_5E_F-Unnamed_160
Genes (9): ACKR1 CNTRL FUT7 GLRX HLA-DPA1 IMP4 MRPS16 RERE RIC3

Column: pnas.2002806117.sd04.xlsx-Signatures_in_3C_D_and_5E_F-Unnamed_161
Genes (9): CAMK2G CEP19 FYN MCM7 PARL RBX1 RICTOR TTC39C UBE2C

Column: pnas.2002806117.sd04.xlsx-Signatures_in_3C_D_and_5E_F-Unnamed_162
Genes (8): AIP CHD3 HAT1 MTFR1 SNX20 TAC4 TMEM38B ZNF683

Column: pnas.2002806117.sd04.xlsx-Signatures_in_3C_D_and_5E_F-Unnamed_163
Genes (9): AK2 AS3MT FBXO7 H2BC1 H2BC21 PAQR4 PATL2 SCNM1 TOPBP1

Column: pnas.2002806117.sd04.xlsx-Signatures_in_3C_D_and_5E_F-Unnamed_164
Genes (7): CSPP1 DNASE2 GFI1 RBBP7 RHBDD3 SATB1 TRIOBP

Column: pnas.2002806117.sd04.xlsx-Signatures_in_3C_D_and_5E_F-Unnamed_165
Genes (9): BATF CKAP2L KATNA1 MAP3K13 NCR3 PRDX5 RSU1 TIGIT UCP2

Column: pnas.2002806117.sd04.xlsx-Signatures_in_3C_D_and_5E_F-Unnamed_166
Genes (9): ANXA1 BACE2 LRRC32 PRDM7 PSMB7 SP140 TMPO YIF1A ZNF652

Column: pnas.2002806117.sd04.xlsx-Signatures_in_3C_D_and_5E_F-Unnamed_167
Genes (8): ATP5MF CTSB DNAJB4 KALRN NCR3 PRDM5 PTPN22 SLC71A2

Column: pnas.2002806117.sd04.xlsx-Signatures_in_3C_D_and_5E_F-Unnamed_168
Genes (9): CHEK1 GAS6 GNPTAB MATK NELL2 PARP1 SGMS1 SNX5 STAT6

Column: pnas.2002806117.sd04.xlsx-Signatures_in_3C_D_and_5E_F-Unnamed_169
Genes (9): ANKH CIT GATA3 MRGPRX1 PSMA5 SPATS2 TSPAN5 USB1 ZNF22

Column: pnas.2002806117.sd04.xlsx-Signatures_in_3C_D_and_5E_F-Unnamed_170
Genes (9): APPL1 CD160 CEP43 CLEC4E INSL6 MRPS7 NDUFS7 NRBP1 TNFRSF9

Column: pnas.2002806117.sd04.xlsx-Signatures_in_3C_D_and_5E_F-Unnamed_171
Genes (9): ANTXR2 ATP5F1C CREBRF FOXN3 NHP2 PLA2G2D PRDX5 STAP1 ZWILCH

Column: pnas.2002806117.sd04.xlsx-Signatures_in_3C_D_and_5E_F-Unnamed_172
Genes (9): ATP5ME DYNLRB1 GATA3 GINS1 KAT2A KIF3A SIPA1L3 TANK TNF

Column: pnas.2002806117.sd04.xlsx-Signatures_in_3C_D_and_5E_F-Unnamed_173
Genes (8): GBP6 HLA-DRB5 IRF7 KLK8 LAT PLA2G2D PSMC1 ZWINT

Column: pnas.2002806117.sd04.xlsx-Signatures_in_3C_D_and_5E_F-Unnamed_174
Genes (9): CDC37 ESM1 FOXP1 GBA1 LSP1 PCGF5 SLAMF7 TGFBR3 VDAC1

Column: pnas.2002806117.sd04.xlsx-Signatures_in_3C_D_and_5E_F-Unnamed_175
Genes (8): ARIH2 BANF1 CARD16 CLSPN DMC1 NUPR1 PRELID1 RORA

Column: pnas.2002806117.sd04.xlsx-Signatures_in_3C_D_and_5E_F-Unnamed_176
Genes (9): BEX2 CYB5B FRY IL36RN PLAAT3 RNF181 SIRPG SIT1 XCL1

Column: pnas.2002806117.sd04.xlsx-Signatures_in_3C_D_and_5E_F-Unnamed_177
Genes (9): COX5A DPY19L3 GGT1 MICU3 NUDT6 PGAM1 PLCL2 TNFRSF21 VDAC1

Column: pnas.2002806117.sd04.xlsx-Signatures_in_3C_D_and_5E_F-Unnamed_178
Genes (8): GLI2 MYO6 NCK2 NDRG1 NT5C PSMA6 SLC25A11 WDHD1

Column: pnas.2002806117.sd04.xlsx-Signatures_in_3C_D_and_5E_F-Unnamed_179
Genes (9): ATP5ME B4GALT1 FAM107A GLI3 IFI27L2 IRF2 PITPNC1 SLC16A3 ZC3H7B

Column: pnas.2002806117.sd04.xlsx-Signatures_in_3C_D_and_5E_F-Unnamed_180
Genes (8): EIF4E FARSA GGT5 LZTS1 NAMPT NUDT22 POLM TMEM131L

Column: pnas.2002806117.sd04.xlsx-Signatures_in_3C_D_and_5E_F-Unnamed_181
Genes (9): CHD3 GHSR GNRH1 NDUFA9 NDUFB2 SEMA7A SPON2 TNFRSF1B WDR6

Column: pnas.2002806117.sd04.xlsx-Signatures_in_3C_D_and_5E_F-Unnamed_182
Genes (9): DOK2 EGR1 IFNL1 NOX1 RASSF1 RPS27 SMC4 SRI TRABD2A

Column: pnas.2002806117.sd04.xlsx-Signatures_in_3C_D_and_5E_F-Unnamed_183
Genes (9): CASP4 CCDC88B CEP250 ETV3 GBP4 LAT LRBA SC5D SERTAD3

Column: pnas.2002806117.sd04.xlsx-Signatures_in_3C_D_and_5E_F-Unnamed_184
Genes (8): ATP5PO CD28 CHEK2 FOXP1 NASP NDUFS8 NT5E PARK7

Column: pnas.2002806117.sd04.xlsx-Signatures_in_3C_D_and_5E_F-Unnamed_185
Genes (8): CDC123 EIF2AK1 GRAMD2B PMF1 PSMC2 PTGER2 SIT1 ZNF626

Column: pnas.2002806117.sd04.xlsx-Signatures_in_3C_D_and_5E_F-Unnamed_186
Genes (8): CDADC1 CHIA DCAF11 FBXO7 FPGS KNL1 P2RX5 SNX18

Column: pnas.2002806117.sd04.xlsx-Signatures_in_3C_D_and_5E_F-Unnamed_187
Genes (8): DCTN3 DUSP1 IFNGR1 IL36B LAMTOR5 PLSCR1 SARAF SRI

Column: pnas.2002806117.sd04.xlsx-Signatures_in_3C_D_and_5E_F-Unnamed_188
Genes (8): DRAP1 FIBP IFI30 IL37 IP6K1 MGST2 POLR2G TUBA3E

Column: pnas.2002806117.sd04.xlsx-Signatures_in_3C_D_and_5E_F-Unnamed_189
Genes (8): BLOC1S1 COX8A HSPA6 IL36A TMBIM1 TPST2 TREX1 TRIM69

Column: pnas.2002806117.sd04.xlsx-Signatures_in_3C_D_and_5E_F-Unnamed_190
Genes (8): ABCA5 CAMSAP2 CDCA5 ELOVL1 ESCO2 IL17C MYO1G SLX1B

Column: pnas.2002806117.sd04.xlsx-Signatures_in_3C_D_and_5E_F-Unnamed_191
Genes (8): ANP32B CTXN2 ECD HLA-DPB1 IL17B PRC1 SSH2 TRAPPC1

Column: pnas.2002806117.sd04.xlsx-Signatures_in_3C_D_and_5E_F-Unnamed_192
Genes (8): ABI3 C5AR2 CEP128 IL7R PHB2 RAB1A TIMP1 YARS1

Column: pnas.2002806117.sd04.xlsx-Signatures_in_3C_D_and_5E_F-Unnamed_193
Genes (9): BCL2A1 CBX5 CDKN1B DCXR DHFR LOC102724971 PDCD4 RALA TUSC2

Column: pnas.2002806117.sd04.xlsx-Signatures_in_3C_D_and_5E_F-Unnamed_194
Genes (8): BBLN CBX3 EMC3 PSMD14 SKAP2 SMPDL3B SULF2 ZNF814

Column: pnas.2002806117.sd04.xlsx-Signatures_in_3C_D_and_5E_F-Unnamed_195
Genes (8): DNAJA4 HLA-DQB1 INO80C JUNB OIP5 STK39 TRAFD1 UBE2L6

Column: pnas.2002806117.sd04.xlsx-Signatures_in_3C_D_and_5E_F-Unnamed_196
Genes (9): ABTB3 DERPC GPR18 IFNG NDUFAF7 NDUFB10 TAP2 THEM4 XCR1

Column: pnas.2002806117.sd04.xlsx-Signatures_in_3C_D_and_5E_F-Unnamed_197
Genes (8): ACADM CD55 CXCR3 DECR1 EFHC1 GOLT1B NDFIP2 NDUFA11

Column: pnas.2002806117.sd04.xlsx-Signatures_in_3C_D_and_5E_F-Unnamed_198
Genes (8): BIRC5 EHD3 GPR17 ITGB1BP1 LY6E RIPOR2 TMEM179B TUBGCP5

Column: pnas.2002806117.sd04.xlsx-Signatures_in_3C_D_and_5E_F-Unnamed_199
Genes (8): AKR1B1 EPHA1 ESCO1 IQGAP3 METRNL NME1 RAB8A UBE2D1

Column: pnas.2002806117.sd04.xlsx-Signatures_in_3C_D_and_5E_F-Unnamed_200
Genes (7): CCDC124 CHD7 CXCL17 ELOA MED7 PSMA5 PSMB9

Column: pnas.2002806117.sd04.xlsx-Signatures_in_3C_D_and_5E_F-Unnamed_201
Genes (8): BCL2A1 ERGIC3 HAUS1 MCUB NUDT21 PHPT1 ST8SIA4 TAFA3

Column: pnas.2002806117.sd04.xlsx-Signatures_in_3C_D_and_5E_F-Unnamed_202
Genes (8): ACSS2 CMC1 GPER1 LSM2 NDUFAF3 STK38 TRIM59 UHRF2

Column: pnas.2002806117.sd04.xlsx-Signatures_in_3C_D_and_5E_F-Unnamed_203
Genes (6): ADCYAP1 GPR32 IL2RB MITD1 PPP1CA RAB9A

Column: pnas.2002806117.sd04.xlsx-Signatures_in_3C_D_and_5E_F-Unnamed_204
Genes (5): ARF5 MAD2L2 MLXIP NUDT5 RMI2

Column: pnas.2002806117.sd04.xlsx-Signatures_in_3C_D_and_5E_F-Unnamed_205
Genes (6): ATP6V0B GPR33 KLHDC3 S100PBP SNRPD3 STYX

Column: pnas.2002806117.sd04.xlsx-Signatures_in_3C_D_and_5E_F-Unnamed_206
Genes (5): CKS1B COX6C DCTPP1 FFAR3 TMEM258

Column: pnas.2002806117.sd04.xlsx-Signatures_in_3C_D_and_5E_F-Unnamed_207
Genes (5): CARD16 FFAR2 MRPS16 SLC26A8 UQCRC1

Column: pnas.2002806117.sd04.xlsx-Signatures_in_3C_D_and_5E_F-Unnamed_208
Genes (6): CKS2 COX8A GPS2 SH3BP5 TRIM59 YARS1

Column: pnas.2002806117.sd04.xlsx-Signatures_in_3C_D_and_5E_F-Unnamed_209
Genes (6): CNTROB DTX3L FDPS GPX1 PRELID1 SOCS3

Column: pnas.2002806117.sd04.xlsx-Signatures_in_3C_D_and_5E_F-Unnamed_210
Genes (6): APOBEC3G ARAP1 ARHGAP26 GPX4 PHB1 TXLNA

Column: pnas.2002806117.sd04.xlsx-Signatures_in_3C_D_and_5E_F-Unnamed_211
Genes (5): BTG2 CD7 GRN SSX2IP VOPP1

Column: pnas.2002806117.sd04.xlsx-Signatures_in_3C_D_and_5E_F-Unnamed_212
Genes (6): ABR CMTM6 GLIPR2 GTF2A2 MRGPRX2 MTERF2

Column: pnas.2002806117.sd04.xlsx-Signatures_in_3C_D_and_5E_F-Unnamed_213
Genes (6): CTSS DENND4A DROSHA PARD3B PSMB10 VCF1

Column: pnas.2002806117.sd04.xlsx-Signatures_in_3C_D_and_5E_F-Unnamed_214
Genes (6): ATP5PD C10orf90 FCMR MT1E PYCARD WDR83OS

Column: pnas.2002806117.sd04.xlsx-Signatures_in_3C_D_and_5E_F-Unnamed_215
Genes (6): CAPN12 CLIC1 COPZ1 NDUFB10 PSMB8 TBK1

Column: pnas.2002806117.sd04.xlsx-Signatures_in_3C_D_and_5E_F-Unnamed_216
Genes (6): AK2 ANAPC16 ANXA2 CXCL1 FBLN5 YARS1

Column: pnas.2002806117.sd04.xlsx-Signatures_in_3C_D_and_5E_F-Unnamed_217
Genes (6): AIP CLTA CXCL2 NDUFA6 SLC25A4 YEATS4

Column: pnas.2002806117.sd04.xlsx-Signatures_in_3C_D_and_5E_F-Unnamed_218
Genes (6): CHST12 CLTC CXCL3 NPC2 PLAAT3 PRDX6

Column: pnas.2002806117.sd04.xlsx-Signatures_in_3C_D_and_5E_F-Unnamed_219
Genes (6): AURKAIP1 DCTN2 GSTP1 HSBP1L1 NEDD1 SKIC8

Column: pnas.2002806117.sd04.xlsx-Signatures_in_3C_D_and_5E_F-Unnamed_220
Genes (6): ATP5PB BLNK CYB561D2 IGFBP4 PSMD8 TDRD9

Column: pnas.2002806117.sd04.xlsx-Signatures_in_3C_D_and_5E_F-Unnamed_221
Genes (6): ANXA1 ATM CTSW ETNK1 PSMB11 SMC3

Column: pnas.2002806117.sd04.xlsx-Signatures_in_3C_D_and_5E_F-Unnamed_222
Genes (6): CTSC DCUN1D5 HCK PERP RAB27A WHAMM

Column: pnas.2002806117.sd04.xlsx-Signatures_in_3C_D_and_5E_F-Unnamed_223
Genes (7): CD74 DCUN1D3 DLL1 FLT3LG GIMAP4 HFE SAMD9L

Column: pnas.2002806117.sd04.xlsx-Signatures_in_3C_D_and_5E_F-Unnamed_224
Genes (5): LITAF PEF1 PLA2G2E POMP RERE

Column: pnas.2002806117.sd04.xlsx-Signatures_in_3C_D_and_5E_F-Unnamed_225
Genes (6): ADGRE2 DDRGK1 HEXIM2 HNRNPF MACROH2A1 PATJ

Column: pnas.2002806117.sd04.xlsx-Signatures_in_3C_D_and_5E_F-Unnamed_226
Genes (6): BBLN CDK6 CNTD1 HGF MPST TRMO

Column: pnas.2002806117.sd04.xlsx-Signatures_in_3C_D_and_5E_F-Unnamed_227
Genes (7): ARL8B ATP11C CARHSP1 HIF1A PLK3 RORA SEC11A

Column: pnas.2002806117.sd04.xlsx-Signatures_in_3C_D_and_5E_F-Unnamed_228
Genes (7): CLNS1A GPS2 HLA-E MISP SF3B6 TC2N TM9SF2

Column: pnas.2002806117.sd04.xlsx-Signatures_in_3C_D_and_5E_F-Unnamed_229
Genes (6): COX5B DNAJB1 GZMA HMGB1 PLK5 SNX17

Column: pnas.2002806117.sd04.xlsx-Signatures_in_3C_D_and_5E_F-Unnamed_230
Genes (6): APOBEC3H CCDC12 CCSAP GRB2 HMGB2 SLX1A

Column: pnas.2002806117.sd04.xlsx-Signatures_in_3C_D_and_5E_F-Unnamed_231
Genes (7): ARL8A CNP DROSHA HMOX1 PIAS2 SAMD9L TRAPPC1

Column: pnas.2002806117.sd04.xlsx-Signatures_in_3C_D_and_5E_F-Unnamed_232
Genes (7): GIMAP8 HP PIN1 POLR1D PYCARD SPATS2L UHMK1

Column: pnas.2002806117.sd04.xlsx-Signatures_in_3C_D_and_5E_F-Unnamed_233
Genes (7): APCS CNIH1 EIF3I IQGAP3 MBP SYTL3 TBK1

Column: pnas.2002806117.sd04.xlsx-Signatures_in_3C_D_and_5E_F-Unnamed_234
Genes (6): CCL4L2 CD274 CHMP4B HPR MAP2K3 ZFP36L2

Column: pnas.2002806117.sd04.xlsx-Signatures_in_3C_D_and_5E_F-Unnamed_235
Genes (6): GSDMD GSN HRH1 MITD1 STX11 TOMM5

Column: pnas.2002806117.sd04.xlsx-Signatures_in_3C_D_and_5E_F-Unnamed_236
Genes (7): BIRC2 CMC1 DIS3L2 MSH6 RAB27A SMURF2 ST8SIA4

Column: pnas.2002806117.sd04.xlsx-Signatures_in_3C_D_and_5E_F-Unnamed_237
Genes (7): BATF BIRC3 BLNK M1AP PRELID3B PSMD8 RTKN2

Column: pnas.2002806117.sd04.xlsx-Signatures_in_3C_D_and_5E_F-Unnamed_238
Genes (6): HPS1 NCAPH2 NDUFS7 SERPINH1 TRIM71 XIAP

Column: pnas.2002806117.sd04.xlsx-Signatures_in_3C_D_and_5E_F-Unnamed_239
Genes (6): DRAP1 GSDMD HSPG2 ICOS NUDT16 PSMB6

Column: pnas.2002806117.sd04.xlsx-Signatures_in_3C_D_and_5E_F-Unnamed_240
Genes (6): H1-8 NDST1 PCED1B SEC61G TBX21 TMEM123

Column: pnas.2002806117.sd04.xlsx-Signatures_in_3C_D_and_5E_F-Unnamed_241
Genes (6): ABRACL ANXA1 APOA1 ETFA MAP3K8 ZNF644

Column: pnas.2002806117.sd04.xlsx-Signatures_in_3C_D_and_5E_F-Unnamed_242
Genes (7): ADRM1 APOA2 APOBEC3D GNPDA1 HELLS PYCARD ZFP42

Column: pnas.2002806117.sd04.xlsx-Signatures_in_3C_D_and_5E_F-Unnamed_243
Genes (7): COQ8A CSNK2A1 GSTP1 HYAL1 LIN54 NCKAP1L SNX17

Column: pnas.2002806117.sd04.xlsx-Signatures_in_3C_D_and_5E_F-Unnamed_244
Genes (7): CARS1 CD4 FDFT1 HFE ICAM1 JMY PPA1

Column: pnas.2002806117.sd04.xlsx-Signatures_in_3C_D_and_5E_F-Unnamed_245
Genes (7): ATP6V1F CD209 CISD1 LAMTOR1 LSM11 NLRP9 TNIK

Column: pnas.2002806117.sd04.xlsx-Signatures_in_3C_D_and_5E_F-Unnamed_246
Genes (6): ETFRF1 HHEX LGALS1 NLRP10 POC5 TXNDC11

Column: pnas.2002806117.sd04.xlsx-Signatures_in_3C_D_and_5E_F-Unnamed_247
Genes (6): AGTRAP FFAR4 HUS1B LAG3 SERINC5 STOML2

Column: pnas.2002806117.sd04.xlsx-Signatures_in_3C_D_and_5E_F-Unnamed_248
Genes (6): ACTR1A HLA-DMB MPLKIP PKM STING1 TNRC6C

Column: pnas.2002806117.sd04.xlsx-Signatures_in_3C_D_and_5E_F-Unnamed_249
Genes (5): ASZ1 CAT DYNLRB1 HLA-DOA IFI16

Column: pnas.2002806117.sd04.xlsx-Signatures_in_3C_D_and_5E_F-Unnamed_250
Genes (6): EML4 HLA-DPA1 IFNA2 PPP1CC SCAMP2 UBXN2B

Column: pnas.2002806117.sd04.xlsx-Signatures_in_3C_D_and_5E_F-Unnamed_251
Genes (6): CD200R1L GYG1 HLA-DPB1 IP6K2 NACC2 NCK2

Column: pnas.2002806117.sd04.xlsx-Signatures_in_3C_D_and_5E_F-Unnamed_252
Genes (6): BRK1 HLA-E IRGM RASSF3 SRPK1 TAF1L

Column: pnas.2002806117.sd04.xlsx-Signatures_in_3C_D_and_5E_F-Unnamed_253
Genes (6): APOD ATF2 CLIC3 CMSS1 HLA-F PHB2

Column: pnas.2002806117.sd04.xlsx-Signatures_in_3C_D_and_5E_F-Unnamed_254
Genes (6): CREBL2 ERGIC1 HLA-G IGF1 LAP3 SFT2D1

Column: pnas.2002806117.sd04.xlsx-Signatures_in_3C_D_and_5E_F-Unnamed_255
Genes (5): APOE HDIP1 HLX NEK7 PLEKHJ1

Column: pnas.2002806117.sd04.xlsx-Signatures_in_3C_D_and_5E_F-Unnamed_256
Genes (6): ATG101 CTCFL HMGB1 IGFBP4 PUF60 SLC25A37

Column: pnas.2002806117.sd04.xlsx-Signatures_in_3C_D_and_5E_F-Unnamed_257
Genes (6): APP BAZ2B CRY1 FCRL3 ONECUT1 TRIM8

Column: pnas.2002806117.sd04.xlsx-Signatures_in_3C_D_and_5E_F-Unnamed_258
Genes (6): CLYBL HPRT1 PTPN22 RBPJ SARNP STK35

Column: pnas.2002806117.sd04.xlsx-Signatures_in_3C_D_and_5E_F-Unnamed_259
Genes (5): AIRE HK1 IFIH1 MAPK14 TICAM2

Column: pnas.2002806117.sd04.xlsx-Signatures_in_3C_D_and_5E_F-Unnamed_260
Genes (6): CACUL1 CCDC126 CTLA4 HES1 LILRA5 TPI1

Column: pnas.2002806117.sd04.xlsx-Signatures_in_3C_D_and_5E_F-Unnamed_261
Genes (6): AQP3 EPSTI1 HSPD1 IKBKB MDH2 PSMA8

Column: pnas.2002806117.sd04.xlsx-Signatures_in_3C_D_and_5E_F-Unnamed_262
Genes (6): AOAH ATP5PD BST2 ICAM1 IL1A PIWIL4

Column: pnas.2002806117.sd04.xlsx-Signatures_in_3C_D_and_5E_F-Unnamed_263
Genes (6): BAK1 CASP6 CD8A CLEC4D E2F7 IL1B

Column: pnas.2002806117.sd04.xlsx-Signatures_in_3C_D_and_5E_F-Unnamed_264
Genes (6): ATP6V0E2 IFNE IL1R1 PCMT1 RAD9B RRAS2

Column: pnas.2002806117.sd04.xlsx-Signatures_in_3C_D_and_5E_F-Unnamed_265
Genes (6): CLEC4G CSNK1A1 IL1RAP RUNX3 TAGAP TRIM69

Column: pnas.2002806117.sd04.xlsx-Signatures_in_3C_D_and_5E_F-Unnamed_266
Genes (6): CSNK1D GALM GORASP2 ID2 IL1RN UBE2Q1

Column: pnas.2002806117.sd04.xlsx-Signatures_in_3C_D_and_5E_F-Unnamed_267
Genes (6): CSNK1E CTNNB1 IFNA1 IL2 NFATC2 PPM1M

Column: pnas.2002806117.sd04.xlsx-Signatures_in_3C_D_and_5E_F-Unnamed_268
Genes (6): COMMD3 IFNA2 IL2RA PPP1R14B RAB8A TERB2

Column: pnas.2002806117.sd04.xlsx-Signatures_in_3C_D_and_5E_F-Unnamed_269
Genes (6): AURKAIP1 CSNK2A1 IFNA4 IL4 MAD2L1BP ZFP36

Column: pnas.2002806117.sd04.xlsx-Signatures_in_3C_D_and_5E_F-Unnamed_270
Genes (6): ACTA2 ATP5F1C CSNK2A2 IFNA5 IL4R SLMAP

Column: pnas.2002806117.sd04.xlsx-Signatures_in_3C_D_and_5E_F-Unnamed_271
Genes (6): CARD16 IFNA6 IL5 RARA TOM1L2 TXN

Column: pnas.2002806117.sd04.xlsx-Signatures_in_3C_D_and_5E_F-Unnamed_272
Genes (6): ADD3 IFNA7 IL5RA KIF18B MSI2 SNRNP40

Column: pnas.2002806117.sd04.xlsx-Signatures_in_3C_D_and_5E_F-Unnamed_273
Genes (6): DNPH1 EME1 IFNA8 IL6 M6PR TLE4

Column: pnas.2002806117.sd04.xlsx-Signatures_in_3C_D_and_5E_F-Unnamed_274
Genes (6): C12orf75 IFNA10 IL6R KCTD11 MGAT4A SAMSN1

Column: pnas.2002806117.sd04.xlsx-Signatures_in_3C_D_and_5E_F-Unnamed_275
Genes (6): H4C3 HTRA2 IFNA13 IL6ST RAB11A SPC24

Column: pnas.2002806117.sd04.xlsx-Signatures_in_3C_D_and_5E_F-Unnamed_276
Genes (6): C12orf43 CXCL8 IFNA14 KASH5 SUPT3H TMCO1

Column: pnas.2002806117.sd04.xlsx-Signatures_in_3C_D_and_5E_F-Unnamed_277
Genes (5): ASXL2 IFNA16 IL9 NME1-NME2 PHF13

Column: pnas.2002806117.sd04.xlsx-Signatures_in_3C_D_and_5E_F-Unnamed_278
Genes (6): ACTR1A CTBP1 CXCR2 IFNA17 KLF12 OSTC

Column: pnas.2002806117.sd04.xlsx-Signatures_in_3C_D_and_5E_F-Unnamed_279
Genes (6): CCN2 FANCL IFNA21 IL10 KDM7A PARP9

Column: pnas.2002806117.sd04.xlsx-Signatures_in_3C_D_and_5E_F-Unnamed_280
Genes (6): ELOVL1 IFNB1 IL10RB LMNB1 PDIK1L STK26

Column: pnas.2002806117.sd04.xlsx-Signatures_in_3C_D_and_5E_F-Unnamed_281
Genes (6): CCDC47 IFNG IL12B NAA16 NEDD8 PYHIN1

Column: pnas.2002806117.sd04.xlsx-Signatures_in_3C_D_and_5E_F-Unnamed_282
Genes (6): AP1S1 CTNNB1 IFNW1 IL13 MT2A UXS1

Column: pnas.2002806117.sd04.xlsx-Signatures_in_3C_D_and_5E_F-Unnamed_283
Genes (6): IGBP1 IL15 PHYKPL SIK1 STAT4 TKT

Column: pnas.2002806117.sd04.xlsx-Signatures_in_3C_D_and_5E_F-Unnamed_284
Genes (6): CDK2AP2 HORMAD2 IGF1 IL17A MTHFD1 TSLIG3C

Column: pnas.2002806117.sd04.xlsx-Signatures_in_3C_D_and_5E_F-Unnamed_285
Genes (6): CHST11 H2AJ HLA-DQB1 IGF2 IL18 MEI1

Column: pnas.2002806117.sd04.xlsx-Signatures_in_3C_D_and_5E_F-Unnamed_286
Genes (6): CAMK4 EXOSC9 IDO1 IGFBP2 TTL TXLNA

Column: pnas.2002806117.sd04.xlsx-Signatures_in_3C_D_and_5E_F-Unnamed_288
Genes (5): CCNYL1 INS MIA2 PPM1G RHBDD2

Column: pnas.2002806117.sd04.xlsx-Signatures_in_3C_D_and_5E_F-Unnamed_289
Genes (5): GBP5 HLA-DPA1 IRAK2 P2RY8 PPP1R1C

Column: pnas.2002806117.sd04.xlsx-Signatures_in_3C_D_and_5E_F-Unnamed_290
Genes (5): ARPC5 GRK6 IRF3 PRDX6 SGO2

Column: pnas.2002806117.sd04.xlsx-Signatures_in_3C_D_and_5E_F-Unnamed_291
Genes (5): ATP2B1 CTSD ISL1 SDHB SGO1

Column: pnas.2002806117.sd04.xlsx-Signatures_in_3C_D_and_5E_F-Unnamed_293
Genes (5): ITGAL KDELR2 NEK10 PPIF SLAMF1

Column: pnas.2002806117.sd04.xlsx-Signatures_in_3C_D_and_5E_F-Unnamed_294
Genes (5): HLA-DQB1 ITGAM NDUFA2 SLC39A8 SPICE1

Column: pnas.2002806117.sd04.xlsx-Signatures_in_3C_D_and_5E_F-Unnamed_295
Genes (5): DAB2IP FIS1 ITGB2 KDSR LGALS1

Column: pnas.2002806117.sd04.xlsx-Signatures_in_3C_D_and_5E_F-Unnamed_296
Genes (5): HIGD1A HPCAL1 ITGB6 PTPN6 SLC38A9

Column: pnas.2002806117.sd04.xlsx-Signatures_in_3C_D_and_5E_F-Unnamed_297
Genes (6): CEP120 ITIH4 RBPJ SH3YL1 SIT1 TAF9

Column: pnas.2002806117.sd04.xlsx-Signatures_in_3C_D_and_5E_F-Unnamed_298
Genes (6): ANKRD28 CHMP4A CYLD JAK2 PLK3 RAET1G

Column: pnas.2002806117.sd04.xlsx-Signatures_in_3C_D_and_5E_F-Unnamed_299
Genes (5): CYP1A1 GCA IFNGR1 JUN PFKP

Column: pnas.2002806117.sd04.xlsx-Signatures_in_3C_D_and_5E_F-Unnamed_300
Genes (5): APOBEC3C CDCA2 KARS1 STMN3 YIPF3

Column: pnas.2002806117.sd04.xlsx-Signatures_in_3C_D_and_5E_F-Unnamed_301
Genes (5): CSK DDX60 ESCO2 NRROS PDE7A

Column: pnas.2002806117.sd04.xlsx-Signatures_in_3C_D_and_5E_F-Unnamed_302
Genes (5): COPS6 IFI27L2 IGL KIT MCMDC2

Column: pnas.2002806117.sd04.xlsx-Signatures_in_3C_D_and_5E_F-Unnamed_303
Genes (6): DUSP16 GCHFR IGLL1 KLKB1 NELFCD SHOC1

Column: pnas.2002806117.sd04.xlsx-Signatures_in_3C_D_and_5E_F-Unnamed_304
Genes (6): IFI35 IHH KNG1 RCBTB2 TMED9 USP51

Column: pnas.2002806117.sd04.xlsx-Signatures_in_3C_D_and_5E_F-Unnamed_305
Genes (6): CYP27B1 DUSP2 IL1B KRT1 PDAP1 R3HDM1

Column: pnas.2002806117.sd04.xlsx-Signatures_in_3C_D_and_5E_F-Unnamed_306
Genes (5): CXCR3 DEUP1 FBXO34 IL2 KRT16

Column: pnas.2002806117.sd04.xlsx-Signatures_in_3C_D_and_5E_F-Unnamed_307
Genes (6): C2CD4B DACH1 IER2 IL2RA MFAP1 SIVA1

Column: pnas.2002806117.sd04.xlsx-Signatures_in_3C_D_and_5E_F-Unnamed_308
Genes (6): C1QTNF12 DAPK3 IL4 TMEM140 TXNIP UNC45A

Column: pnas.2002806117.sd04.xlsx-Signatures_in_3C_D_and_5E_F-Unnamed_309
Genes (6): EXD1 HNRNPLL IL4R LBP NABP1 THYN1

Column: pnas.2002806117.sd04.xlsx-Signatures_in_3C_D_and_5E_F-Unnamed_310
Genes (6): BRINP1 DUSP10 IL5 LDLR PLEK RBX1

Column: pnas.2002806117.sd04.xlsx-Signatures_in_3C_D_and_5E_F-Unnamed_311
Genes (5): ADGRE5 ATP5MJ IL6 LEP SASS6

Column: pnas.2002806117.sd04.xlsx-Signatures_in_3C_D_and_5E_F-Unnamed_312
Genes (6): EPB41 IL6R LGALS9 SDE2 SEC14L1 TEX264

Column: pnas.2002806117.sd04.xlsx-Signatures_in_3C_D_and_5E_F-Unnamed_313
Genes (6): DCTN1 IFRD1 IL6ST LIPA RTRAF ZBP1

Column: pnas.2002806117.sd04.xlsx-Signatures_in_3C_D_and_5E_F-Unnamed_314
Genes (6): CCDC28B EZH2 HFM1 IL7 LPL PIK3R1

Column: pnas.2002806117.sd04.xlsx-Signatures_in_3C_D_and_5E_F-Unnamed_315
Genes (6): BDH2 CLNS1A DDB1 IL7R KLF6 LRP1

Column: pnas.2002806117.sd04.xlsx-Signatures_in_3C_D_and_5E_F-Unnamed_316
Genes (6): IL10 LTA S100A10 TSPAN17 UQCR10 WBP2NL

Column: pnas.2002806117.sd04.xlsx-Signatures_in_3C_D_and_5E_F-Unnamed_317
Genes (6): DUOXA2 GADD45A IL11 PSMD9 SYPL1 TDRD3

Column: pnas.2002806117.sd04.xlsx-Signatures_in_3C_D_and_5E_F-Unnamed_318
Genes (6): ABI3 CD180 DDIT3 EIF4E IL12A LYRM7

Column: pnas.2002806117.sd04.xlsx-Signatures_in_3C_D_and_5E_F-Unnamed_319
Genes (6): C15orf61 DDX3X DRG1 IL12B LY75 TUBB

Column: pnas.2002806117.sd04.xlsx-Signatures_in_3C_D_and_5E_F-Unnamed_320
Genes (6): DDX11 FAM110A IL12RB1 LYN RPA2 TNPO1

Column: pnas.2002806117.sd04.xlsx-Signatures_in_3C_D_and_5E_F-Unnamed_321
Genes (5): ATP5PO IL13 ISG15 UPP1 ZBTB49

Column: pnas.2002806117.sd04.xlsx-Signatures_in_3C_D_and_5E_F-Unnamed_322
Genes (6): AHNAK CDC14C IRF2BP2 LYZ MZB1 PSMA6

Column: pnas.2002806117.sd04.xlsx-Signatures_in_3C_D_and_5E_F-Unnamed_323
Genes (5): HLA-DRB5 IL15 NAALADL1 SENP7 THAP5

Column: pnas.2002806117.sd04.xlsx-Signatures_in_3C_D_and_5E_F-Unnamed_325
Genes (5): APPL1 CTSW FAM9B HMGN3 IMPDH1

Column: pnas.2002806117.sd04.xlsx-Signatures_in_3C_D_and_5E_F-Unnamed_326
Genes (5): FAM9C FLOT1 HACL1 IMPDH2 LBR

Column: pnas.2002806117.sd04.xlsx-Signatures_in_3C_D_and_5E_F-Unnamed_327
Genes (5): CSKMT DHCR24 FKBP1A GZMB IDO1

Column: pnas.2002806117.sd04.xlsx-Signatures_in_3C_D_and_5E_F-Unnamed_328
Genes (5): DHFR HMGA1 INHA ROMO1 TBC1D4

Column: pnas.2002806117.sd04.xlsx-Signatures_in_3C_D_and_5E_F-Unnamed_330
Genes (5): DLG1 IFT25 INS PITPNC1 SLC7A5

Column: pnas.2002806117.sd04.xlsx-Signatures_in_3C_D_and_5E_F-Unnamed_332
Genes (5): DNA2 IRF1 MINPP1 SCML4 SELENOH

Column: pnas.2002806117.sd04.xlsx-Signatures_in_3C_D_and_5E_F-Unnamed_333
Genes (5): BOLA2B CREM DYNC1H1 EEIG1 IRF4

Column: pnas.2002806117.sd04.xlsx-Signatures_in_3C_D_and_5E_F-Unnamed_334
Genes (5): DYNC1I2 ITGA4 KAT6A LASP1 TMEM140

Column: pnas.2002806117.sd04.xlsx-Signatures_in_3C_D_and_5E_F-Unnamed_335
Genes (5): DNM2 ITGAL PABPC1 PPP2R1A SKA2

Column: pnas.2002806117.sd04.xlsx-Signatures_in_3C_D_and_5E_F-Unnamed_336
Genes (5): DCAF7 DNMT3A ITGB1 MAP1LC3A WDR43

Column: pnas.2002806117.sd04.xlsx-Signatures_in_3C_D_and_5E_F-Unnamed_337
Genes (5): DDX49 DRD2 DSTN ITGB2 MDM2

Column: pnas.2002806117.sd04.xlsx-Signatures_in_3C_D_and_5E_F-Unnamed_338
Genes (5): CASP3 DGUOK DRD3 ITK ZNF276

Column: pnas.2002806117.sd04.xlsx-Signatures_in_3C_D_and_5E_F-Unnamed_339
Genes (5): ARID3A ASPSCR1 ITPKB SF3B5 VSIR

Column: pnas.2002806117.sd04.xlsx-Signatures_in_3C_D_and_5E_F-Unnamed_340
Genes (5): DUSP1 JAG2 MID1IP1 S100PBP TRAF5

Column: pnas.2002806117.sd04.xlsx-Signatures_in_3C_D_and_5E_F-Unnamed_341
Genes (5): COX6B1 DUSP3 JAK3 STN1 SUSD6

Column: pnas.2002806117.sd04.xlsx-Signatures_in_3C_D_and_5E_F-Unnamed_342
Genes (5): E2F1 GALM NUCB2 RHOC TBC1D10C
